Paper: PMC7893101
Source: Rummagene, which extracts columns of genes from supplementary tables. Genes are given as human symbols even where the study used another organism, and not in the table's order.

Column: fgene-11-565749.nxml--Unnamed_0
Caption: more primary biological functions than the other genes in the network (Figure 7A and **Table 5**)  Hub node’s informationGNRH2DRD1GNB5ADRA1DPTGDRVAMP2BUB1BEPHB2LMNB1SYCE1
Genes (10): ADAM28 ADAMTS19 BMP6 EPHB2 FLVCR2 GTF2I MECOM PIK3AP1 POU2F2 SH2D1A

Column: fgene-11-565749.nxml--Gene
Caption: more primary biological functions than the other genes in the network (Figure 7A and **Table 5**)  Hub node’s informationGNRH2DRD1GNB5ADRA1DPTGDRVAMP2BUB1BEPHB2LMNB1SYCE1
Genes (10): ADRA1D BUB1B DRD1 EPHB2 GNB5 GNRH2 LMNB1 PTGDR SYCE1 VAMP2

Column: Data_Sheet_1.docx-2-genes
Caption: 18/17 and PFC (CTRL/MDD: 19/17), and no demographic differences were found across the groups (**Supplementary Table S1**)  Click here for additional data file
Genes (132): ADAM28 ADAMTS18 ADAMTS19 ADRA1D ANGPT4 AOC3 ARNT2 ASPH BMAL2 BMP6 BUB1B C12orf56 C2orf80 CA5A CASD1 CBLN1 CCSER1 CFP CHST8 CLIC6 CORO6 CTXN1 CYB5R3 DBNDD1 DDN DHRS7C DLG3 DOK6 DRD1 DUSP9 EMX1 EPHB2 ETS2 FBXW7 FEZF2 FLI1 FLVCR2 FNDC1 FXYD7 GBF1 GDA GHR GNB5 GNRH2 GPR22 GTF2I HTR2A IFNW1 IKZF3 IL12RB2 JAKMIP1 JUN KANK3 KCNA6 KCNK4 KCNQ2 KIAA0319 KL L1CAM LCT LHFPL4 LIPC LMNB1 MAGEE2 MAP4K2 MAP4K3 MECOM MET MICAL1 MIDN MXRA5 MYBPH MYO16 NCAPG2 NNAT NR1H4 OCM2 PAX7 PCDHAC1 PCDHB2 PGBD1 PIK3AP1 POU2F2 PPM1M PPP1R9B PSG11 PTGDR PTPN13 RAB15 RAB6B RARB RELL2 RFPL3 RPGRIP1L RPRML SASS6 SCN5A SCT SGCZ SH2D1A SIDT1 SKAP1 SLC12A1 SLC26A8 SLC45A1 SLC8A2 SLITRK1 SNX10 ST8SIA3 STAP1 STMN3 SYCE1 SYNDIG1L SYNPO SYP SYT16 SYT5 TAF1D THADA THEMIS2 TMEM181 TMEM255B TMEM52 TPM2 TRPM4 TSGA10 TSPAN13 TUNAR USP25 VAMP2 WDFY4 WSCD2
